Paper: PMC5282877
Source: Rummagene, which extracts columns of genes from supplementary tables. Genes are given as human symbols even where the study used another organism, and not in the table's order.

Column: 12943_2016_Article_578.nxml--Markers
Caption: markers traditionally associated with tissue specific stem cells which are responsible for tumor heterogeneity [**1**]  CSCs markers are used for their characterizations in melanomaCD133ABCG2CD271ABCB5ALDHCD20PD-1VEGFR1CXCR6JARID1B
Genes (7): PROM1, ABCG2, CXCR6, ABCB5, FLT1, KDM5B, NGFR
